Gene lists read by software from the paper's tables and supplementary files (Rummagene). Names were converted to human gene symbols, whatever the organism studied; row order is not kept.

Genes (100): CCL2, SRPX, LMNA, FSTL1, POSTN, INHBA, BDKRB1, FOSB, ADH1B, OGN, IL6, KLF4, HAS2, ADAMTS1, PNRC1, MT1A, CCDC80, SOCS3, EFEMP1, TNXB, MEDAG, ANXA1, MFAP5, C3, HOPX, CILP, CPE, ARC, TPPP3, COL10A1, GPRC5A, CXCL2, PLAC9, EMP1, GFPT2, TPM2, ZFP36, KDM6B, PLA2G2A, CXCL1, NFKBIA, MT1E, CCN5, BGN, PIM1, ABL2, NR4A3, MT2A, CTHRC1, DPT, HAS1, CALD1, UAP1, TPM1, IGFBP7, CXCL8, CST1, RGCC, MYC, SOD2, TNFAIP6, CEBPD, JUND, FBLN1, SGK1, MGST1, CLU, ACTA2, APOE, MMP11, PTGDS, PTX3, CXCL14, FBLN5, MT1X, IGF1, DUSP1, CEBPB, NR4A1, UGDH, IGFBP6, NAMPT, NNMT, RASD1, FBN1, GRP, MYL9, CXCL12, FGF7, PI16, S100A4, THBS1, GPX3, ITM2A, TAGLN, FBLN2, S100A10, GSN, MCL1, CFD
Column: 41523_2023_590_MOESM11_ESM.xlsx-Elyada_gene_signature-Gene
Caption: from scRNA-seq on pancreatic ductal carcinomas30, as well as by CIBERSORTx deconvolution (Supplementary Dataset **9**)  Supplementary Dataset 9

Genes (1409): TRAF5, TACSTD2, ABI3, SLC43A1, KCNJ8, POU2AF1, SNCG, FKBP10, LYL1, PTN, CLIC2, CLDN7, IL15, C2CD4B, CD48, FOLR2, TMEM45B, TIFAB, SCARF1, CD8A, PARP15, NELL2, SFN, IMPA2, HLA-DRB5, MCM5, AMY2A, NLRP3, RGS18, SORBS2, FCGR1A, IGF2, GPR132, PTPN7, MUC1, CSF1, DSP, MAP1A, GJC1, IL2RA, ACVRL1, CPXM1, MT1F, ZNRF3, CDHR5, LCK, PAMR1, HLA-DMB, SLC2A5, FGD2, CLEC12A, PLXDC2, RIC3, BCL11B, EOMES, TBC1D4, PLA2G10, SLC39A5, GPX3, PRDX4, SLC38A1, ARHGAP29, IL1RN, MFAP5, ZAP70, COL12A1, TMEM154, RBP1, SPECC1, SDC1, TIMP3, MAP3K20, CLDN14, ERN1, C1QA, TFCP2, CSTA, ARHGAP10, SERPINI1, IL6, NCF1, TCF4, FLT3, XCL2, TAGLN, EPHA2, SLCO5A1, PTGER2, NUAK2, NNMT, PDGFRA, IGFBP5, KDM2B, CD1E, ZNF385D, FYB1, TLR10, POGLUT1, INPP4A, AKR7A3, KCNN3, S100A12, ITGA8, CCL19, MAP1B, FBN1, EPB41L4B, SPATS2, CIBAR2, MUC13, AIM2, CAVIN1, MRC2, TTI1, SEMA3F, CSF3R, PDGFRL, GNLY, ALOX5AP, IGFBP3, STC1, PTP4A3, P2RY8, MCEMP1, PTPRF, FAM167B, HLA-DQB2, SYCN, SVOPL, BEX5, NOSTRIN, CHPF, FCN3, TVP23A, TPRN, ZNF215, RAB37, TNFRSF13B, BCL2L14, REG1A, HPGD, GPIHBP1, PNLIPRP1, TEX11, IRF4, DDR1, PDK1, CCL3L1, LRRC26, CITED4, DHRS9, SCN9A, ACTG2, ATP13A2, C5AR1, DUOXA2, CD248, RAB30, GBP1, PPM1J, ASPN, ANK2, MFAP2, MRGPRF, RNF212, MYLK, ANKRD28, PIGR, P2RY13, PPIC, HSPG2, KDR, ENG, LY75, CYB561A3, LCN2, MYO1G, PTPRS, FCGR2B, ARHGAP24, TCIM, SFRP4, G0S2, DERL3, IRF8, PRMT9, CCL2, CR2, RCAN2, FICD, CDH11, S100A16, FCRL2, MYH14, SHD, DAG1, DUSP4, AGR3, EMCN, VASN, HLA-DQA1, KCNK1, PLPP1, C1orf162, PFKFB2, SPOCK2, ITM2C, NOTCH3, SH2D2A, LIF, TRAF1, ACHE, FYN, CELA2B, HOMER2, RAMP2, CHN1, SOX17, SLA2, GPR146, TESPA1, AQP9, DNAAF1, ACOT7, CDHR2, NUB1, ADCYAP1, PKIB, ARHGEF17, NEK8, THBS2, MUCL3, MT1A, REG1B, NFKB1, SLC7A5, KYNU, SEMA7A, TMPRSS4, FAM110D, EGLN3, RASSF5, RSPO3, CCL4, LAIR1, CCL3, HS3ST3B1, TNFRSF13C, ERN2, COX4I2, S100A9, SOD3, NPDC1, COXFA4L3, PSAT1, MAML1, TSPAN15, ADAM28, RGL4, TC2N, PHGR1, CXCL17, CDH5, AFF3, HYAL2, CUX2, MGST1, TTC39C, SFRP1, CAPN8, SAA1, NCCRP1, APOBEC3G, NSG1, MFGE8, JSRP1, ELN, LAT2, TMEM88, TGFB1I1, FGR, RSAD2, CTSK, CHML, STX3, PTGS1, FCMR, FUT7, SCTR, GLCCI1, CD96, TMEM233, GABRP, TMCC3, TPSD1, OSCAR, CFD, CHAF1A, CSF1R, BMAL2, TIE1, TLR2, CSF2RB, ADGRF5, CXCR6, MSR1, CTSG, DOK2, SYTL3, CAMK2N1, COL4A2, MAG, SERP2, RARRES1, TMEM125, CEL, ICAM3, BCL2A1, CXCL12, MMP19, CAVIN2, PACSIN1, CST2, PGF, CXCL5, PSTPIP1, GPR157, PRSS22, POLB, DKK3, DCN, FUT3, OLFM4, TAS1R3, CYP1B1, SLC30A2, TMED6, SPRY1, LOXL1, IDO1, ALDH2, SLC12A3, FOXP3, DAPP1, CYBB, KCNK3, GPC3, KRT18, CD14, ADAMTS4, PTCRA, INSR, IFI30, CD34, KRT1, CASP10, GNG7, ENAM, DEFB1, ARL14, RHEX, ID4, IDO2, TBC1D10C, CCR1, CD52, ARHGEF15, ARHGEF6, KCNK17, CXCL14, GATM, APLNR, AOC1, GAMT, ACTA2, VSIG2, AOAH, PSCA, TNFRSF25, LASP1NB, PI3, MCAM, BATF, LILRA2, GPR160, THEMIS, TSEN54, ANXA3, CD2AP, UBASH3A, IL32, CDKN2A, STAP1, GDF15, CD79B, BGN, MATK, PGLYRP2, EBI3, CD300C, BCAS1, MS4A2, KCNA5, ITGAM, DCK, CFP, VCAN, TSPAN33, MACROH2A2, GPR4, GZMH, EMP1, SFTA2, P2RY14, C3, MMP2, IRAG1, CXCR5, PKIG, MFAP4, RGS5, CRISPLD2, IGSF6, ERP27, ALDH1A3, PALD1, COL8A1, ADAM19, STXBP6, RPH3AL, HIGD1B, LYPD2, BCAM, PRELP, ZG16B, CD82, MAP3K7CL, PRKCH, KCNS3, RORA, ITM2A, F2R, VSIG4, IGLL5, TAL1, NCALD, GIMAP7, CREB3L1, EPCAM, PIK3R3, SPINK1, CD70, PLA2G7, PLAC8, FCRL1, EPAS1, CCR10, HMOX1, FCN1, RUBCNL, TSPAN32, C1QC, CRELD2, SLC17A9, RBP7, GCNT3, MXRA8, LUM, FCER1G, UBD, PLPP2, SP140, PPP1R14B, MROH1, THSD7A, CNN3, SLIT3, NBL1, TNXB, SLC32A1, LAMA4, NCR3, PSORS1C1, HAVCR2, LIMS2, BNIP5, SIGLEC8, IFT172, EGFL6, TMEM273, CYTIP, KIF2A, SMPD3, SLC38A5, TNFAIP2, CALB2, CYGB, CD6, CPB1, BIN2, NOTCH4, CUZD1, TNFRSF17, RNASE2, NKG7, NIBAN3, KRT19, SMIM14, GPRC5A, LAG3, CAV1, IL3RA, ITGB6, GIMAP1, LAMA3, PHGDH, LMO2, FGFRL1, GALC, CYYR1, SLA, CCL14, PLAC9, WT1, TFF2, HS3ST1, SORL1, PRSS23, COXFA4L2, TYROBP, GJB1, HHEX, TRABD2A, CLU, NTRK2, TUBA4A, GZMB, CD40, CPNE5, FCRL5, FABP4, LILRB2, COL14A1, HES4, CNN1, KLK1, RAB25, F10, TUBB2B, MPZL2, SYVN1, LGI4, HSPA13, SHE, SASH3, COL6A1, CD247, SYTL1, SRPX, SLC44A4, EGFL7, CLEC4E, CD69, FSCN2, TPSAB1, JAM2, SMYD3, TMEM204, TASL, ASIP, ACKR1, C7, TMEM176A, DENND2D, SERPINH1, CELA3A, TBXAS1, C1S, PSD3, MYBL2, ZNF683, TMEM119, RASSF4, SERPINF1, FIBIN, CELA3B, STAG3, GCSAM, BCL6B, KRT7, IGFL2, LGALS2, ADAM12, SERPINI2, COL3A1, MEI1, CBS, SPIB, HLA-DOB, CRACR2B, ISG20, EHD2, WNT10A, TM4SF18, TFF3, CCR6, CILP, HSH2D, TSHZ2, PCOLCE, TESC, MYH11, GUCY1A1, LOX, CD200, INHBB, DYNLT5, TMEM8B, SLCO2B1, CCN1, KLRD1, CD79A, REG3G, SIT1, RARRES2, LILRB4, SAMD3, CRABP2, BMP2K, NDN, CATSPER1, CTHRC1, NRP2, S1PR1, LEO1, GP2, AMPD1, MS4A7, ARID3A, GK, PTPN22, SERPINE1, SFRP2, ICAM2, GNG11, HAS2, BTNL9, MAOB, TMEM156, PCDH12, CD3D, KANK3, HCK, MMP7, TIGIT, ADAM8, SLC45A3, CLDN5, ADAMTS1, OLFML3, FOXA3, MDK, CALCRL, STK17A, IGF1, PAIP2B, BANK1, NUPR1, TCEA3, CLDN18, LMNB1, PCDH17, IFNG, RAMP1, MAFB, CDH1, FAM3B, FLT1, SLPI, PROC, QRSL1, SLC19A2, TCL1A, IGLL1, RNF186, SMOC2, ADGRE2, RAC2, MPP1, CR1, KRT8, TPPP3, CD28, CD86, DUOX2, PLEKHF2, FCER1A, OLR1, PDIA2, GIMAP2, MYL9, VNN1, LDB2, RNF144B, SLC11A1, CPE, CD3E, SLC7A7, HTRA3, MS4A4A, STEAP4, TREM2, PI16, CTRC, REG3A, PDLIM3, CD33, CLDN11, SUSD1, CD3G, P2RX1, PHLDA3, PIK3IP1, RASGRP1, PTF1A, SPCS3, GNMT, CTRB2, FRZB, LTC4S, CCL5, ITGB2, LRRC25, SNX11, SCNN1B, NQO1, PLVAP, NEGR1, CLDN10, OXNAD1, FKBP11, PILRA, MPEG1, NTM, C12orf75, GZMM, SRPX2, GJB2, COL1A2, TRAT1, PTPRE, LTBP1, PLA2G1B, IL2RB, PTPRCAP, HCST, HES6, EAF2, MMP23B, CD300LF, ISLR, LMO7, SERPINA4, SAMSN1, ADAM33, SLAMF6, CEACAM5, CLDN4, IL7R, GRP, PTGIS, HECW2, SLC38A11, FCER2, MYCT1, CSF2RA, CLEC4A, WFDC2, HPN, IFI27, NR6A1, TTYH2, PGAP4, NRIP2, ADAP2, SLAMF7, PNOC, SMAP2, CHI3L2, CNRIP1, LAD1, ELF3, SRPRB, RAMP3, GBP5, FBLN1, GUCY1B1, BCL11A, CASQ2, CD7, CLEC5A, KLF13, SERPING1, IL22RA1, GRAP2, RGN, JCHAIN, MANEA, ORAI2, KCNH2, ACSL4, RHOH, BLK, DIO2, CD27, CLEC4C, CLPTM1L, KRT5, ST6GALNAC4, INHBA, FSCN1, ERBB3, PTPN6, S100A2, ZFAT, BDKRB1, ITK, GGT5, SEL1L, TM6SF1, FCGR3A, AOC3, CD5, CX3CR1, SMIM24, COL11A1, CLIC3, S100A8, ABCA8, TMC5, CD93, PDZK1IP1, HOXB6, OGN, C1QB, AIF1, CCL22, ABI3BP, CCL17, COLEC11, ITGA2, SERINC2, LDLRAD4, LYPD3, P2RX5, ECSCR, CLEC11A, ACAP1, VTN, SLCO2A1, RPS6KA4, KLHL23, PTPRC, ENPP3, CD300E, LAMC2, LAMP3, CCDC3, F13A1, ITIH5, PLPP4, CXCR3, PLPP3, CPA1, MXRA5, SOX7, AZGP1, THY1, PALMD, PODXL, CD8B, CFH, ERG, CENPM, RGS13, GRK3, COL5A2, VMO1, BTK, MSRA, ECM1, A2M, FAM107A, NPL, C1R, COL6A3, VWF, RAB27B, SPARCL1, CD163, TM4SF5, IL16, RALGPS2, EDNRA, SPI1, CHST2, FGL1, MS4A6A, PRAP1, AQP1, RASGRP4, FN1, PRAM1, SPAG4, MEF2C, ARSA, RASL12, ELAPOR1, S100B, CXCL9, HPGDS, CD22, GPR18, ANGPT1, UNC5CL, TRAFD1, RERGL, CD2, CAVIN3, SGCE, GRB7, COL17A1, STEAP1, TREM1, CTSW, CLPS, SHISAL2A, SCT, B9D1, CD274, CD300A, PLD4, CD4, CADM1, XBP1, RENBP, MMP11, GLT8D2, C16orf89, EPS8L3, CKB, S100A14, CYP3A5, MZB1, KCNE4, ANPEP, NTRK1, TNFSF4, CDKN2D, CD19, C3AR1, ANGPT2, FPR1, KCNN1, CMA1, PYCR1, FLT3LG, CORO1A, MREG, HDC, RUBCN, RCN3, IL33, ITGBL1, PTGDS, MCOLN2, CNTNAP3B, THEMIS2, SDCBP2, GIMAP4, ALDOB, PLAT, EBF1, SNX22, CLDN3, CEACAM6, LMOD1, LHFPL6, SIRPG, GALNT18, APOD, GMPR, VILL, FSTL1, SH2D1A, COX7A1, F2RL3, EVL, BICC1, FBXO2, OSR1, GATA1, PTGIR, IGFBP2, SPNS3, MAP2K6, LY86, LMF1, EREG, FUZ, FPR3, DYSF, SPINK2, PPP1R14A, P2RY6, TSPAN1, ANXA2R, CPA3, IPCEF1, COL5A1, CPVL, LAT, AREG, CHN2, COL15A1, RUNX3, RCSD1, CLEC10A, F3, ENPEP, EFEMP1, PKHD1L1, VWA5A, PLS1, MUC5AC, SCIMP, IL33R, KRTCAP3, TPM2, BCAS4, AKAP19, SDR16C5, TOP6BL, ANTXR1, SERPINA1, CARD11, CD37, C1QTNF2, ZBTB18, P2RY10, CD84, GFPT2, CCDC80, ARMH1, MED26, CTRL, ZBP1, CCL8, FOXS1, SFRP5, GPR183, PERP, COL4A1, POSTN, RAB33A, KCTD12, ITGA6, ANKRD44, IL1B, DUSP5, SIDT1, CLDN23, CTSE, RBPJL, COL18A1, CRIP2, HEG1, GRB10, KLRG1, GPR35, TMEM98, CD40LG, TSPAN8, RIPOR2, FAM177B, EFEMP2, SEC11C, QPRT, IGFBP4, PRSS1, FHL5, HLA-DOA, TXNDC11, AMN, CTDP1, ST6GAL1, SELL, LMAN1, MNDA, CD36, DNASE1L3, COL1A1, SLC18A2, TPD52, ETS1, TOMM34, PLA2G2A, TNFRSF21, TSPAN7, HLA-DQA2, TNFRSF9, HID1, ITGA7, SVEP1, SMIM22, FAP, HVCN1, JAML, CPM, ROBO4, MS4A1, ITGB4, CTRB1, CIB2, BTLA, FMOD, SPARC, SULF1, PLN, CALD1, VASH2, CCN2, SDF2L1, MEDAG, TFF1, CCR7, GJA4, CRTAM, XCL1, MOXD1, TNFRSF18, PIM2, INKA1, MLPH, E2F5, VWA1, ANXA10, SIGLEC10, LAX1, SNAI2, CYRIA, TP53INP1, BRSK1, MT1M, TBC1D8, LYZ, KLK10, CTLA4, LAMB3, IRF7, LMTK3, CD80, SEL1L3, PDCD1LG2, CD1B, GATA3, EPS8L1, PAX5, TM4SF4, TREML1, USH1C, RNF125, ABHD15, PDCD1, PTPRB, TMEM97, CRYAB, FCGR2A, TENT5C, FAM162B, AMY2B, APOLD1, TMIGD2, CALHM6, DUSP10, BIRC3, PTK7, PRF1, CD1C, TSPAN13, GATA2, CBFA2T3, DPT, GALNT6, PTGS2, TXNDC5, PLEK, BICDL2, ATP6V0A2, COL10A1, NRN1, ADGRL4, MMRN2, TNFAIP6, MISP, C1QTNF1, TRAF4, ADM5, LST1, VEGFD, COL6A2, MT1E, CHST7, ESAM, ITGAX, GPR34, HTRA1, CDH6, SLAMF8, HAS1, SCARA5, KLRC1, RASGRP2, RFTN1, BLNK, GJA1, HIVEP1, SYNPO2, S100P, HLX, SLC7A11, CPA2, OLFML2B, PRSS8, FBP1, UNC13D, IGFBP7, SCAMP5, OMD, TMEM45A, C19orf33, LIMD2, ASGR1, RASSF6, CERS6, H1-2, TBX2, BASP1, CDCA7L, CD72, SKAP1, KIT, GZMK, PRDM1, IL13, GPR171, VPREB3, TPSG1, TRIM29, EFHD1, MGP, GNA15, GCSAML, AEBP1, NHERF2, GAPT, CD83, FGL2, DIPK2B, FGF7, LIPH, TFEB, FAM13C, POU2F2, ARHGAP9, MAL2, KLK11, MSLN, SPINT1, GPX8, PNLIP, PRRX1, DMKN, IL17RB, CLMB, DLL4, LAMP5, SPON2, NDFIP2, MMP14, PAQR5, SLC26A2, GZMA, RNASE6, KLRB1, NR2F2, STAT4, NCF2, OPN3, GPR65, CLEC2D, IGFBP1, CD53, TNFRSF11B, SHC2, CYFIP2, SOX18, ICOS, FXYD3, ADH1B, ADRB2, ADCY4, CAMK4, RASAL3, RUNX2, PODN, UGCG, ARRB2, EMILIN1, LTB, CSRP2, PTAFR, HMSD, TXNDC15, SDS, SLC15A4, MIXL1, RETN, CCN5, AQP8, SMPDL3B, MSRB3, ADIRF, GPR137B, PTX3, TMEM52, TM4SF1, LY9, ADAMTS9, PRSS3, CLPSL1, GSTA1, ALOX5, PKP3, TAGAP, MITF, STARD5, PDGFRB, HEYL, EFNA1, THBS4, MT1H, ZBTB32, LSR, LGALS4, GSTA2, MARCO, FCRLA, CD38, RASIP1, GPX2, IL4I1, MT1G, FBLN2, RNASE1, EVI2B, EFNB2, REG4, CAMK1G, CELA2A, AGR2, LILRA4, PRKCB, ARHGEF16, FBLN5, HSPB6, UTS2, PALLD, TRAF3IP3, CXADR, CLEC14A, UCP2, DOCK9, MALL, CLEC3B, HOPX, GREM1, SMIM5, LCP2, DPEP1, PAK3, PLPP5, GIMAP5, CLEC7A, ADA2, PYHIN1, NME8, TGFB3, H1-3, CST7, TEK, IL18, HSPB8, TINAGL1, CNR2, AP1M2, SCML4, C11orf96, IGFBP6
Column: 41523_2023_590_MOESM11_ESM.xlsx-Signature_matrix-Gene_symbol
Caption: from scRNA-seq on pancreatic ductal carcinomas30, as well as by CIBERSORTx deconvolution (Supplementary Dataset **9**)  Supplementary Dataset 9

Genes (497): HSPB8, SYNM, CAVIN2, TPM2, BEST3, NEB, LYVE1, MCAM, BIN1, NAT1, RBFOX1, ART3, FABP4, POPDC1, OSBPL6, GRPR, TMEM154, LSMEM1, CACNB1, CENPE, EPCAM, ASB14, POPDC3, CPM, G0S2, AKR1C3, FITM1, AXL, PRKCQ, ABLIM2, EHF, FBXO40, NPR3, JPH1, DSP, HEPACAM, AKAP12, ABRA, CD22, RAC2, MYORG, IMPA2, GYG2, ABCD2, FHL1, OBSCN, RTN2, EBF1, ASB4, HSPB3, MYH2, DDIT4L, STC2, MLIP, PPP1R1A, CEP85, NDRG2, POPDC2, MKI67, NECTIN3, NOS1, COBLL1, SLC44A4, ATP1A2, FBLN5, ATP1B4, CTNNA3, SLC29A2, CNKSR1, MYOZ3, MB, HJV, PRG4, UNC45B, SLC36A2, KLHL40, TECRL, TMC5, SMTNL1, MGLL, COBL, PDE3B, AQP4, CACNG1, CAVIN4, COQ8A, PPARGC1A, PTTG1, RGCC, CCNB2, EXT1, CLDN4, ASB15, SCN4A, PPARG, PRELP, CKM, TMOD1, SGCG, HBB, MAOA, CDCA8, MYOM2, BUB1, KRT18, AOC3, ANK1, PALMD, MYOZ1, ENO3, TRIM54, PDK4, LVRN, APOBEC2, CDH13, MYBPC1, ATP2A1, SLC37A2, ACTN3, SH3RF2, FBP2, PCOLCE2, P2RY14, ITPR3, ABCC3, LRRC39, SLC2A5, ACACB, SMURF2, LMOD3, ANKRD2, DEPTOR, PLCD4, NFE2L3, PLN, SVEP1, ARPP21, SERPING1, TNNI2, FOLR2, UBE2T, CENPF, PRKAA2, CHRDL1, LMO3, PYGO1, P3H2, IL1RAPL1, NHERF1, SGCA, PRLR, MYOG, ANXA3, DMD, NDC80, ABCA8, CD36, SYNPO2L, ABCC9, SLCO5A1, CCNB1, ERCC2, SOX6, ITGA3, HOMER1, HSPB7, DDR2, TMEM182, MYH1, CIT, ACTC1, CHRNB1, DENND2C, THRSP, ASB2, HSPA2, AQP7, GPC3, DAGLB, EPM2A, FILIP1, VGLL2, PPP2R3A, ADPRHL1, FSD2, KBTBD12, C10orf71, UCP3, CIDEA, TUBA4A, MAGEC2, ADGRF5, XIRP2, ASB12, LPL, TRIM55, TCAP, PPDPFL, FST, CLCN4, NEXN, SGCD, SCUBE2, SPX, RBP4, TMEM37, SAA1, PFKFB1, AGR3, OGN, LMOD2, CALB2, GATA3, CAV3, RAB25, SPP1, SNTA1, TNMD, CDH1, MRAP, MYF6, TNNC2, FGF2, SLC7A5, AKAP6, MYBPC2, ERBB3, ITIH5, CDH4, PITX2, ACVR1C, SLC25A4, AURKA, MMD, CFL2, ADIPOQ, ADSS1, KCNIP2, ARHGAP11A, GOT2, CES1, CDA, SACK1D, TRIM63, LRRC30, NT5E, SSX1, ACAT2, GLYAT, ADH1B, XIRP1, HRC, ASB5, CCNA2, TRARG1, SHISA4, GMPR, MRAS, CLTCL1, CSRP3, CKMT2, ASB11, NR4A3, LRRC2, SLC7A11, CASTOR2, FOSL1, LEP, CIDEC, DLGAP5, PRSS8, KLHL31, ESRP1, SYPL2, ELAPOR1, SPTB, TNNC1, PRKAB2, PPP1R3A, MYO18B, KCNQ5, NOVA1, SMYD1, TPX2, RETREG1, MOCOS, CFD, MEF2C, ECM2, EEF1A2, KCNJ11, PFKM, PHF19, AURKB, DIAPH3, MYOM3, DTNA, DKK1, CHRNA1, ELOVL6, ADGRG6, SMCO1, PDE4D, PPP1R3C, SLC19A3, SPINT1, CDO1, AKR1C2, SRL, SEMA6C, MAL2, MYPN, PLIN1, PDLIM3, PDZD2, KIF1B, CORO6, MSS51, TTN, ADCY2, DEPDC1, TP63, MYLK2, PSTPIP2, CACNA1S, DUSP26, FZD4, IL18, CRYAB, FLNC, FOXA1, TMEM233, RBP7, KCNJ12, PGR, DEFB132, H3C7, AGR2, LRP8, PKIA, CMTM7, CASQ1, FHL3, AGMAT, TRDN, MUC1, TNNT3, MRC1, SPANXB1, EGFL6, GPAM, RHOBTB1, GAMT, SERPINE1, RGMA, MYL2, KIF20A, SLN, SLIT3, FAXDC2, RGS1, TTK, MYB, TBC1D2, ANKRD1, TMEM38A, SLC16A7, GNG2, TGFB2, JPH2, MACC1, NT5C1A, DGAT2, PADI2, CRABP2, LGALS12, PLAC8, FADS1, CLIC5, ERP27, LDB3, ACTN2, CASQ2, MEST, CKS2, AGBL1, LDB2, C4orf46, STAC3, NTRK2, GPD1, SLC35F2, SLC7A1, NNAT, CDCP1, FNDC5, USP2, NCAPG2, MYOZ2, PPP1R14C, WASF3, IGF1, MELK, MYLK4, TNNI1, NRAP, USP13, MYL1, OTUD1, KIF14, S100B, CA3, DES, E2F7, ALPK3, ARRDC2, CCDC3, GABRE, SCN1B, CD38, KLHL38, F2RL1, CNTFR, SPDEF, CLMP, ADORA2B, ACTA1, TNNT1, PAQR5, MYOM1, CLCN1, CDC20, PRKAG3, PLIN4, PPP1R3B, GPR34, HSPB6, AKR1C1, CAMK2B, TMEM38B, PGAM2, ENPP5, CPA4, CMYA5, MYL3, RYR1, SLC16A10, TSPAN1, DOCK11, SLC2A4, SLC38A1, PHTF2, FABP3, PYGM, RBM24, GCNT2, ANO5, TIMP4, PRKAR2B, COQ10A, LRRC20, DNAJB5, IDI2, PSAT1, RXRG, MYH7, PRR11, PHKG1, SLC43A3, CA12, SFRP1, PTGER3, MYOT, FEM1A, PPP1R27, NPNT, MYO18A, MYL11, ABCA6, GAS2L3, PEBP4, USP28, AMPD1, SMPX, ALPK2, MGAT4B, LIPE, ANLN, COX6A2, SVIL, ALDH3B2, BMP4, SLC17A9, NCAPG, PHKA1, ETV5, TRPS1
Column: 41523_2023_590_MOESM6_ESM.xlsx-Sheet1-Gene
Caption: To understand the key transcriptional differences between these **4**  Supplementary Dataset 4

Genes (1405): RBPMS2, ACLY, SLC25A4, PIP5K1A, ECHDC1, MRPL35, NIN, TFG, LRRK1, BROX, PURA, CTNND1, CDKL1, ITGA5, NRXN2, MID1IP1, STARD7, STT3A, SELENOI, SPRY4, PEX39, CHMP7, NCBP2AS2, VPS41, EIF4E1B, SLC25A36, CXCL3, YTHDF3, ABHD16B, DHCR24, ARTN, SNAP91, CIBAR2, SLC35A5, FAM222A, TMT1A, TP53AIP1, ASF1A, IL9R, C6, KLHL27, RGS11, CCDC69, SAFB, NUP43, THUMPD3, TCP11L2, NKD2, DUSP11, RNF13, CCL3, HSF5, IFNA17, TNFSF10, G3BP1, OLFML1, ZBTB38, IREB2, NT5C, RBM3, HAPLN2, RPN1, ADIG, SF3B5, TRIM2, COX11, BBLN, CDH13, RFXAP, C14orf180, RPA1, SUPV3L1, NDST1, AP5M1, LMX1A, REST, CLEC4C, RGS3, ATP5F1B, NONO, NFATC1, IK, DPP8, MED15, APTX, HNRNPUL1, PLEKHA3, SP1, SNX2, TMEM185A, IMPDH1, SPP1, RPS9, PRDX5, ASB3, PRPF40A, UBQLN2, COLEC10, KLHL9, NAAA, BPNT2, PDCD1, MRPS26, BPGM, MRPL33, CCL4, TRIOBP, RPS6KB1, GLIPR1L1, RBM12B, LENG1, DHRS7B, SCFD2, RNF220, ATP5MC1, PROSER1, NMUR1, SPSB2, SCML4, SLC29A4, MTCH2, MGME1, SLC2A5, ZSWIM8, SMUG1, ADD1, CFAP97D1, RBMXL2, CACNG8, FARP2, ZNF195, TACR1, CIRSR, PPM1F, PTN, ZNF480, SERPINI2, RTN3, C8G, METTL3, PTRH2, FAF1, SPANXN2, MARVELD3, SSR2, OPRPN, ZNF550, GABRR3, SPTBN4, MAP7D1, TMEM14C, CALML3, ARID4A, RABGGTA, ZWINT, CRYL1, KLHL20, IGSF10, SIAE, TM9SF2, GSG1, SERF2, CCDC197, IQCF2, FGF10, QNG1, MRPL18, HMGN5, NR2E1, PROB1, GOLGA6L6, ADO, MMEL1, TTN, RHOA, MYRIP, PAX6, PPARGC1A, OGFOD1, EIF1B, TMEM135, AP2A2, RASD1, NFAM1, GPR108, UPK2, SMC4, RBBP5, PRKCH, ORC5, SAP130, NDUFAF7, KRABD4, NTNG2, RRP12, PRKRA, SPTAN1, BCKDHB, CETP, TMEM138, HDAC4, RPS15, DOC2B, PPP1CB, RELT, NDRG3, PNPLA4, ARHGDIB, HTRA2, SSBP2, WDR1, ACTN1, DPAGT1, TAB3, ERG28, TEX13A, DDHD2, STMN3, CSRNP1, CSRNP2, TOGARAM2, SLC22A2, RNF146, SLC20A1, SACK1G, ZNF717, GADD45B, ASB8, PPT1, ZKSCAN8, ELMOD1, VIPAS39, H1-0, EPHA10, OXA1L, IDH3B, ELK4, RCVRN, MBTPS2, GLO1, WASHC2A, TNK2, IL3RA, TINF2, POMK, ZNF606, BCL2, GGNBP2, CCL5, CAAP1, KANK3, SYNE4, AP4B1, ZNF845, GLRX5, MYL6, RAD9A, NICOL1, PAF1, CCDC9B, HINFP, CLCN6, PRR12, PDGFB, VPS26C, NOC2L, BTBD18, TUBB6, DYNLT3, ADRB1, GRWD1, GPR148, VSX1, CTNNAL1, GTF2H1, RMP64, RECK, NDST3, RNF4, EIF3H, ZNF791, SMAD5, IFNL3, MARCO, SLC31A1, TSC1, PTGR3, KNCN, TSPAN31, ZNF383, LMTK1, CIMAP1D, KIF19, KRT78, UTP23, ERC1, AP3M1, METRNL, PSME4, SEPTIN6, SIGLEC1, CGA, VWC2, TMEM50A, MT3, CCNC, ARPC2, TSPAN15, ELOB, PDE1B, PHC3, TMEM44, RNF166, BLZF1, IFT54, CERS2, MRRF, THBS1, TMEM37, IBTK, BAX, IGFBP3, NSL1, PRPSAP2, PLXNA1, ZNF75D, IGFBP7, NRP2, CREG2, LGI3, GANAB, DTNBP1, PMPCB, KDM5A, CD81, TANC2, TRIM43, CYP4F12, ESPNL, IDH3G, BLACAT1, CCNK, TSACC, D2HGDH, TRIM4, WDR55, ADH5, LSG1, SHISA6, CD80, MORN3, BRCC3, MYOC, GHDC, HOXB13, RPS4X, TLX2, IDI1, ERCC3, MST1, PGA5, NFU1, ELP5, KMT5A, AMZ2, CYB561A3, SACK1E, SEL1L2, PDHA1, COL24A1, PTGIR, BBS10, SH3BGRL2, SRR, MTIF2, NUDT21, PPIL1, RBP7, CBX5, SPRTN, GNA13, EIF2AK1, ZEB2, GPAT3, TFDP2, CCNH, DHDDS, AP2M1, HDHD3, DKKL1, KCNN2, ELMO2, GDI1, GALP, XRCC5, SAG, AKNA, ATF1, HECTD3, RNF122, ESF1, EDDM3A, SEC61B, KIAA0319L, APLP2, FOXD4L5, TFRC, TFCP2, TBC1D23, ZFYVE21, CRTAM, PDCD6IP, C19orf84, RPL5, DRG1, LYRM7, MCM7, GPALPP1, TECR, BBC3, GSX1, HSPA8, ERGIC2, SUMF2, MDFI, FAM167B, SLC35B1, TNPO1, DDC, RTCA, NCBP2, ITGAM, DR1, OR9G4, HK3, FAABTP, SYNPO, UBXN1, MAP3K2, NEU2, BMAL1, RPN2, ZNF672, PLK3, MT-ND6, ANKS1B, TRAPPC6B, PTPRK, NSD2, NLRP7, MTO1, G3BP2, FBLN2, RIT1, DLX1, LNPK, GMPR2, DCTN5, SPG21, ADIPOR1, S100PBP, PHAF1, DNAJC7, TRIB2, CLPX, TUBB, PRRC1, OSTF1, NBR1, CALCRL, ZFP3, SCUBE1, COPS8, LATS1, SHMT1, GSDMA, SNCB, PCDH12, SLC38A6, PTGR1, HEATR6, GBA2, LY86, FGF21, ATL2, TPRKB, HK1, DOCK7, B4GALT6, PSTPIP1, TSR2, FEM1B, CHST13, AHCY, CRACDL, TMEM182, TMEM260, TSPAN12, PEBP1, MRS2, FILIP1, XAGE5, INSIG1, NR5A2, TULP3, ADAMTS5, MICU1, DPH1, SEPTIN2, FER, DPPA3, AP2B1, RETREG3, ATL3, COL16A1, FAF2, ZNF600, CAPZB, GPR153, PPP1CC, DROSHA, YME1L1, ERAP1, SLC1A6, ADA2, ESCO1, TSPYL5, HLA-DPA1, ZFYVE28, NECTIN3, FGR, NEMP1, LAMA4, ARC, RPUSD3, FOXL1, PSMA8, CDK19, ZDHHC15, DCTPP1, LMNB2, THEMIS2, BMPR1A, SLC2A6, UEVLD, ATXN7L3B, CACTIN, WDR74, STAB1, ZNF394, FIRRM, SULT1C4, OTOR, LRRC28, PNPLA3, PHYKPL, NTM, DFFA, UTP4, CNBP, OLFM2, LGALS8, CIMIP2A, GEMIN5, SERPINE1, MT-ATP6, ZFHX4, PIK3AP1, COLGALT1, TRAF7, TTC34, ADAMTS12, EMC4, MAL2, POMT1, COPZ1, GDF5, ANKRD13A, SMC3, SUPT7L, GPR146, PAPSS1, UTP14A, CSNK1D, OTX1, ZNHIT2, ZFP90, FOXF1, SEPSECS, AGFG1, PCDHB11, KRI1, NCSTN, TBX5, ESS2, ADAMTS9, CPLX2, SNAPC3, FAM13B, ZCCHC17, APCDD1, ALPP, TSPAN2, NBPF3, PHB1, ACSL5, TCF20, CUL4A, STT3B, ASGR1, ZNF507, ATP10A, MBD4, SLC35A4, HNMT, PDCD7, ZNF157, NUTM2G, TCAIM, SNIP1, ACBD5, GORASP2, HTATSF1, ARHGEF9, TMEM170B, TCTN3, DNAJC13, GPATCH4, SEC63, MAN1A2, MKRN2, IKZF5, CDH5, E4F1, ADSS1, ZNF100, CDK4, P4HB, TARS1, ZFC3H1, SLC25A25, PUM1, DDX24, FOXC2, C1QTNF7, MLF2, HACL1, MSMO1, FEZ1, SDR39U1, ADARB2, CROCC, CT55, EFCAB8, XYLT1, CA11, HCAR1, FDPS, CELF5, ELOVL6, CZIB, FMN1, ATG10, SPSB4, POU4F3, LILRB5, GPAT4, MAB21L1, EMC9, TKFC, HTR3D, PRMT2, NEK9, PDGFRL, PTCH1, UPP1, GATC, PEX11B, NMB, PHF21A, ARF4, PLAT, PPP1CA, PCSK1N, AURKAIP1, PPIL3, SPTY2D1, SLC4A1AP, DDX52, DMBT1, TMEM185B, TXNDC12, ZBTB7B, EDF1, MAPK14, IFT22, SEC23B, CNFN, NCAN, KLF11, PCDHB15, SNAI2, LRGUK, ZNF837, HMCN2, SH2D3C, UQCC1, FMR1, COPB2, SPATA31A6, QRFP, DENND1A, KLHL28, SRPRA, ARHGDIG, PPP5C, SHMT2, LDB1, ZNF420, PSMB2, USF2, CWC27, VTA1, MYL11, PNMA3, PGRMC1, CALHM5, MS4A6A, CD44, SCNN1B, CMPK1, TMEM184C, GPAM, CLDND1, ADGRA3, PLK2, SEMA6B, COMMD2, HARS1, CLTA, ZNF24, CREBBP, FADS1, NTAQ1, TACC2, UBASH3B, RAB2B, CYREN, COPA, SSNA1, SREBF2, ATF7IP, SMIM21, STAT6, MMRN1, CD83, WBP2, SFT2D2, FOXD1, C16orf86, DES, POU3F4, TSC22D2, DUSP22, ALG10B, RNF112, DLGAP2, UBA3, TNNT3, FKBP14, NLRP3, MSRB3, HEG1, RNF38, RPL3L, TMEM41A, SHISA3, SLC25A3, C2CD2, MOB1A, CX3CR1, HLA-DPB1, EDC3, LPIN1, STX1A, CTDSPL, BEND3, IGFBP1, VEGFD, DHODH, LCE1F, CRCP, HLA-E, YBX2, SLC39A9, CNTN6, IPO9, PHGDH, WASHC1, PPP2R1A, CACNA2D1, PDCD1LG2, TSPYL4, HSD17B12, ZBTB14, KCNA5, PTER, TXN2, MSH2, GPSM3, DHH, LDB3, TCEAL6, MAP1LC3C, NHLRC3, SLC25A37, PDE3A, H2AZ2, MT1M, ADGRA1, CEP131, KLF4, PSMG2, SPATA33, MAP2K6, HCCS, MAPKAPK5, KRT33A, RNF8, TOX4, ZNF326, APOOL, HSPA9, APPBP2, AGA, ARMC1, IGF2BP1, ZNF33A, SPATA31F1, PCMTD2, RASGRP2, CCDC47, CYB5D2, OR4E1, CCDC6, AMMECR1L, FUS, TCTN2, NUDT19, SLC60A2, NNMT, PEX11A, MANEA, SPAG17, MUC13, SLC46A2, ALKBH7, PTBP1, NARS1, KCNB1, PDK1, GOLIM4, UPF3B, NKX1-2, PABPC1, ZNF341, S100A1, DCAF5, RFX2, MED8, TAF13, TRMT2B, KRCC1, PRKCI, TIMMDC1, GNA11, FAM53C, ANO8, MPZL2, SAT1, PXDC1, OS9, TAPBP, MED31, PLEKHG2, PLEKHH2, DCAF4L1, ZNF430, ZNF567, CYP4V2, DCAKD, PDE7B, RCC2, SLC17A8, METTL25B, TMEM63A, CLVS1, FADS2, MBTPS1, PDE6B, HRCT1, DRC4, PRKCSH, COA1, CLIC1, CALU, MGRN1, PRPF38A, HECTD1, ARL6IP5, TPMT, ZNF25, PLA2G4E, VEGFA, E2F2, SCARA5, CREB1, CYTH3, SLC25A35, PKP2, RSL1D1, VWA3B, SPTBN5, MACO1, CALCOCO1, SEC31A, STRIP2, FARSB, RASGEF1B, KCNJ8, VPS45, NUDCD3, FOCAD, RFX7, PLEKHA2, TNPO3, CASP2, SYCE1L, TAF2, OLFML3, ZSWIM1, DCP1B, UBR2, LMNA, MCFD2, CATSPERH, BCS1L, MTSS1, TGM1, HNRNPM, KCNK18, LSS, TCEAL5, PDHB, AQP2, MYRF, SF3A3, IFNA4, SUCLG1, CYB5B, PPRC1, DARS1, GJC1, DRAXIN, PLAC8, CFAP99, SNRNP70, ATP5ME, LIX1L, SAE1, ARMC10, SELENOF, DAZAP2, DXO, CCNP, ALG3, NUP160, PLPBP, SACM1L, CRX, CCDC141, C10orf53, RAB33B, SLC2A4, CIAO1, ZNF3, EMX2, ZMPSTE24, SLC10A4, NSMCE2, IL16, NSRP1, LHFPL6, LHB, LRRFIP1, CSMD1, KDSR, TMCO5A, NR1D2, POFUT3, PHF12, G6PC3, SNTB2, USH1G, TRIM17, NOCT, UFM1, FNDC4, MPZL1, ZNF146, B3GNT8, SAMD4A, ORMDL3, IRX4, KCTD18, NUDT17, ATP1B3, LARP7, WIF1, REEP5, CRYBG1, PSMD5, ZFAND3, COMP, CHST2, CAMK2G, SAXO5, PHLDB1, ZFTRAF1, TERF2IP, DMAC2L, YIPF5, DCLRE1C, BUD23, BTBD3, JSRP1, PI4K2B, STOML2, POU2F1, SUPT16H, ATP6V1B2, DYTN, GHITM, SLC43A3, RAB8A, RHOB, HSP90B1, ZKSCAN1, FMO4, CIDEB, GDF10, TMBIM6, MFSD8, SP3, HADHA, CHM, DIRAS1, TMEM109, PIP4P1, CDK17, KDELR3, NWD2, TMEM128, SNCG, STXBP2, USP2, OXNAD1, HACD3, MOB3A, ANKS3, TRIML1, BMP4, APH1A, SNX33, WFDC11, CIMAP1B, MYCL, PTK6, FBXO34, MRPL9, NEB, PLN, GLE1, KLHL18, AKAP13, C10orf120, PTPRS, CDKAL1, TACC3, HGSNAT, PELI1, PAPOLA, CFAP73, LMAN2L, ZNF595, ZNF234, STYX, UBL4B, IFNA21, FN3KRP, BNIP5, LRRC58, TMEM209, TCHHL1, NTS, SUPT20HL2, CSAG1, ENO1, ID1, YIPF4, ZNF740, IVD, DERL1, FBXO7, PAICS, TIPE3, C19orf12, CHMP2A, ARAP1, PPP1R1C, PDS5B, CERK, SPI1, MT1A, ENOSF1, RASSF3, PMPCA, PROP1, DCAF16, HAUS6, MED1, ZNHIT6, DCAF7, C1orf198, SKP2, LYSMD4, VPS25, KIF1A, PSMD7, DAG1, RPL18, PSMC5, ABCB7, MAGEB5, DIS3L2, PWP1, BHLHA9, IQSEC3, MDGA2, BAALC, SEMA3B, PLRG1, SLC45A1, DGUOK, CYB5R1, CCL8, OR11H7, TTC38, HNRNPA0, TNRC6B, ZFP36, ZYG11B, ZNF224, TM4SF18, POFUT2, BANF1, FIS1, CCDC68, TKTL1, SSR1, ELOA2, NFYC, NOG, HABP4, DELE1, CIRBP, FAM181B, GLRX2, ZHX2, CA5B, FGF16, IRX6, GLG1, CCDC174, UBA1, ADRA1A, ZNF549, GNAL, TRIM47, COPE, DNASE2, ANKMY2, BAG3, FGFR2, MARCHF3, YAE1, PURG, PDIK1L, TBC1D1, LYG1, ARPC5, ERLIN2, SEPTIN4, DHRS1, MPPE1, FCER2, NKX2-6, VCP, CWF19L1, RAB1B, ATG13, VEGFC, DMAC2, SLC30A6, PPIB, FFAR4, MTFR1L, CARD14, RAB7A, TOR1A, POLD2, PGM3, TCP1, AHNAK, LPCAT3, RAD21, ATE1, RBFOX2, CYP7B1, GUCY2D, DDI2, PPM1D, C9orf85, KAT8, MRC1, TRIM62, ADAD2, JUND, PPP1R10, MRPS14, NECAB3, ZNF148, GPATCH8, FUBP3, MPV17, TMED10, SMDT1, MMP19, APEX1, RTCB, NFATC3, CBX2, KDM1B, SLC38A9, C10orf95, SIGMAR1, CRIPT, SPC24, MPC2, ERO1A, NXT2, DSEL, ABCA3, RECQL, HPS5, CCDC124, AP3M2, CNGA3, SYVN1, NRAS, PTTG1IP, RPL3, NKAIN4, MTRFR, NRN1, KLB, GPATCH2L, DLAT, NDUFB5, SENP2, C1orf185, SLC71A2, PDIA3, TAS1R3, TP53TG5, ARHGAP20, MAGED1, SOCS3, EFHD2, TMEM255A, FAM177A1, MYO9B, GSTM4, INTS13, WDR82, SLC25A6, GLOD5, EIF3G, DLST, RNF41, ZBED5, CYGB, BFSP2, RPL9, LARP6, MIB1, AFG2A, PEX16, DCAF12, MAPKAP1, CSTPP1, TLDC2, UPRT, STK38L, CAMK2N1, VSX2, CNOT8, HPGDS, RYK, RAB39B, PSMD11, MC4R, CRCT1, PFDN2, MRPL49, HDAC2, BSDC1, ADGRE5, MMP9, CLASRP, TBCK, SEMA3D, DDB1, C5AR1, SLC9A6, KREMEN2, LRRFIP2, F2RL3, CDC23, AQP7, SLC7A6OS, DOK1, ZNF704, SNAP29, MAGI1, AKIRIN1, RHOJ, IL7R, OOEP, ICE2, PSMD12, EIF3K, KDM5B, GUF1, ZBTB48, BAG6, HMG20A, RNF185, ATP2A2, USP11, SRRM1, CCL4L2, HINT3, ZNF85, URI1, WDTC1, PREPL, C1RL, ZNF880, ZNF414, ERGIC3, ASPG, KIR3DL2, CTSO, CDK2AP1, COL20A1, VAMP3, NCF4, MANBAL, NFATC2, FGF4, NKIRAS2, BEST4, NAGK, OR52A1, GARIN5A, SRD5A3, HDLBP, UBE2H, HAS1, ALPG, ASRGL1, MS4A4E, RFPL3, CREBRF, MAPK11, LOXHD1, ID4, NAALAD2, CDKN2AIP, BLCAP, ARHGEF28, MEGF9, NDUFA1, PRKAA1
Column: 41523_2023_590_MOESM10_ESM.xlsx-Clust1_vs_NTB-Unnamed_1
Caption: in Fig. 2c, highlighting differences in cell types present (Supplementary Fig. 4a–c, Supplementary Dataset **8**)  Supplementary Dataset 8

Paper: PMC10589339 (part 1 of 2)
